Paper: PMC9774390
Gene lists read by software from the paper's tables and supplementary files (Rummagene). Names were converted to human gene symbols, whatever the organism studied; row order is not kept.

Column: antioxidants-11-02398.pdf-0-Gene
Genes (5): CAT, GAPDH, GPX1, PFKM, SOD2
